Gene lists read by software from the paper's tables and supplementary files (Rummagene). Names were converted to human gene symbols, whatever the organism studied; row order is not kept.

Genes (6): AIF1, CYP19A1, IL6, LEP, MT-CO2, TNF
Column: jobe2021-3620147.nxml--Biomarkers

Paper: PMC8380177
